Gene lists read by software from the paper's tables and supplementary files (Rummagene). Names were converted to human gene symbols, whatever the organism studied; row order is not kept.

Genes (526): CPEB2 SUPT20HL1 SYNPO2 GCNT2 BRF1 RASSF9 CALHM3 CAST RCC2 FLG PRRT2 RBMXL3 CSF1R GDPD2 C22orf39 PIMREG CEBPA PISD HTT RUFY1 EYS CRACR2B CFAP74 OPRK1 ZNF469 DLX2 NYAP1 GAS2L3 SLC9C1 FLNB MIB2 CALR3 NUP107 GNL3 RABGEF1 ZNF519 AK3 TPRX1 CILK1 LRTM3 GLIPR1L2 HCN1 ANKS1A CST9L ACTR5 NUDT11 DDX60 DOCK11 E2F4 PCK2 EPAS1 TNK2 BHLHE22 BTNL3 HCLS1 ZNF695 LILRB1 IRF2BPL KAT6B CCDC80 ZNF493 IL7R EPB41L1 TICAM2 CCDC174 TSPAN11 ZFHX4 BFSP1 NBPF11 ZAN GOLGA6B MYBPC1 CASD1 FHOD1 TMEM87B BMP15 MKI67 SLC25A52 PLEKHH3 MTFMT IQGAP3 DMKN ADGRF1 NOL6 ARHGEF40 OBSCN KIF15 SELPLG MDC1 UNC45A VWA3B FOXE3 GFAP UBR4 C16orf54 DNAH17 PITPNC1 HS1BP3 FMN2 DET1 C10orf71 AGAP1 SIN3B GPR173 THSD7A SEPTIN4 USP40 LCN2 MDN1 FOXA2 SIGLEC11 CFAP47 ZNF200 POTEE RBMX MEF2A MCC DDX10 CYB561D1 U2AF1L4 CHD6 MAML3 ZMIZ2 TNS1 SAMD1 LIN54 SAXO5 NAP1L2 PLXNA1 CFAP44 CELA1 AMOT KLRC3 RHBDF1 RPL14 VEZF1 ECT2L TAF7L DOC2A PHACTR3 RTN4 ADAT3 MSH2 PCSK9 EMC10 PDE5A CNNM1 ZNF483 LGI4 GOLGA3 C2CD2L NET1 INHA CSDE1 GPR39 MCM3AP SIGLEC10 ZNF615 ZNF90 MMP9 INTS1 LAD1 POU2F2 SOX17 COL5A3 CALR FAM9A CIMIP2B CACNA1B RNF135 FAM186A NBN DCHS1 ATP6AP1 SUPT20HL2 ZNF195 SKA3 NDUFAF6 ZNF391 LGR5 FUBP1 USF3 CHERP ALPK1 ATXN2L KCNRG NEFH GSPT1 DIDO1 LAMA1 BCAS4 RUBCN CCNQ KMT2E MYH10 SLC12A4 SPMAP1 BEST3 ZIC5 NADK ZNF546 RASSF10 PKD1L3 ASXL2 HLCS ABCC8 IARS2 RPS6KA4 TBC1D8 DNAH5 SCAF1 GPR68 COL12A1 G6PC1 TTC28 TFB2M ZNF679 SYNE3 ZNF717 ERP44 KIF12 NBPF10 ADAM12 OTOF ZIC2 ZFP36L2 AJUBA EPB41L4A CEP104 DOCK2 THEMIS YLPM1 GLIS3 PTTG2 TUBB2B TSC22D1 SLC27A4 KRTAP10-7 LRP5 GRIN2C CMBL TCHH STING1 ZFYVE26 USPL1 WDR6 KRTAP10-2 NBEA HAPSTR1 SAA2 SMG1 CDC42EP1 LARP1 KCTD8 USP26 TPGS1 GNB3 TET3 KCNE1 CARS2 NCOA5 CCDC8 GOLGA6L1 CLEC14A TNXB ZNF534 ZNF503 GPR179 PFKFB1 CDK12 STX10 CNTN3 SLC12A8 ZNF595 NEK4 SCAF4 SULF1 INPPL1 PTPRO ZW10 TDG CRYBG2 FBN2 ALMS1 MAPK15 FAM171B CTSA SLC29A2 PDE6C PRDM2 B3GNT9 ZDHHC14 KCNJ12 ZNF772 ADRM1 LAMC3 WWOX ADCYAP1 SOX1 GRK7 LIG3 PRDM9 PCDH15 SF3B1 EAPP SEC14L6 FANCD2OS HERC2 MCF2L2 PATE2 LARS2 FMNL1 LOXHD1 KIRREL1 BCR SYTL2 ZFP28 MDGA1 UBA1 FMO2 SLC61A1 MGA HOXD8 CLSPN PUF60 PRIM2 SGK1 CYBA HECTD1 POLR3E LHX4 CHADL CD99L2 THNSL1 HEXIM1 FREM2 GAA PLD1 HR MAGEA4 LRP2 LONRF3 RAB41 HTR3E TPBGL TTBK1 TSLIG3B ZNF229 ATOH8 PCNX4 GDF15 EIF4ENIF1 ARID1B SHISAL2A SNTG1 TNFRSF11A KANSL1 SMTNL1 ODAD3 PDE10A HERC1 MYOM2 TP53 MYT1L BCAS1 SHROOM4 MED12L SLC36A2 ATAD2 NIPBL SNRNP70 SPZ1 EFCAB13 NCOR2 FAM221B IFT74 RGL3 CLDN15 ERC2 FBXO46 ZNF835 ANO1 TRPC4AP RC3H2 COL19A1 DNTT HES3 ZNF468 JAK2 ROM1 ENDOG DMD GGNBP2 RAPGEF1 RPAP2 RIF1 CD38 PDE4DIP CCDC47 INSC ZNF267 CCNL2 CAD EP300 FOXI2 RNF38 COL24A1 HSD17B11 A1BG GABRQ MICAL3 FSIP2 SERPINH1 PPL MOCOS NAP1L4 SECTM1 ZNF732 MLST8 OXA1L ACD PRMT9 ZNF429 ZNF814 PLXNB3 NCEH1 KNCN ZNF865 GBP2 NUB1 A2ML1 STAG3 ZFYVE9 TP53BP1 IRS4 SLC38A10 STAG2 PGRMC1 CCNO PRKCB TPTE2 PODXL COASY WASHC4 F11 PKP2 ABCA10 SAMD4A ELFN1 TRPM2 LRP3 ARID5B HSPG2 HOXD9 PCSK6 BTBD18 STIM1 ATXN1 LHCGR GLI2 ZMYM5 NAT16 UEVLD CARNMT1 LTBP3 TCERG1 NOTCH2 SPATA31H1 AR DCAF11 PERP PCYT2 DACT2 ZNF813 INPP5B BRAP DGKK MED15 CCDC68 SAMD11 CALB1 CXCR1 F2RL2 ZFPM1 KRTAP10-4 FCN3 TBP SPATA21 CMTR1 ALB KMT2C MYO18B ZC3H4 MAGI1 CLIC1 STAT2 COL16A1 DNMT3B TRIM65 ADGRF3 CLP1 MTIF2 SERINC2 PRAMEF11 SEC31A DPT BCL2L13 SNAPC1 PKHD1 PHF2 KIF19 ZRSR2 ZNF480 EPHB6 PRB3 DNAH2 ZSCAN5A MAK16 DNAJC28 ARK2C SH2D3A DPYSL5 SERINC4 APBA3 LLGL2 GLDC
Column: table_1.xlsx-suppl_table_1-Unnamed_8
Caption: Click here for additional data file

Paper: PMC5826070
